Paper: PMC12158866
Gene lists read by software from the paper's tables and supplementary files (Rummagene). Names were converted to human gene symbols, whatever the organism studied; row order is not kept.

Column: 12672_2025_2879_MOESM2_ESM.xlsx-Sheet1-Table_S1_The_gene_signature_for_subtype_prediction_in_nearest_template_prediction_NTP_analyses
Genes (307): SPIB PXT1 MZB1 PTPRT ELFN2 ABCD2 SLC17A7 COL20A1 IL18RAP CD7 GCNT4 NANOGP8 CD3D WSCD2 CFAP46 CD247 MAS1 SYT2 SLC22A9 BARX1 XKR4 C16orf54 CHI3L2 KCNA3 HLA-DQA2 PTPRN DSC3 SHISAL2A CALCB KIF1A ANKS1B CRTAC1 SULT1A3 MEFV SLC12A5 KCNQ2 SLC8A3 P2RY6 NTSR1 GAPT CD96 TNIP3 PCDH19 C2orf66 GNAO1 PRDM12 NRXN3 EMX1 CSMD3 UNC80 CYSLTR1 P2RY12 ALDH3B2 IL21R NEURL1 CD69 DSCAM SHOX2 TBC1D10C SELE TRPA1 CR1L RSPO3 PDCD1 ICOS GPR141 TMPRSS7 ATP12A FPR2 CXCR6 PLA2G2D USP6 CYP4F8 KLRB1 TRIM67 MYO3B DTHD1 TNR SLC6A12 UPK3A PIK3R2 EBI3 CCR3 KLRD1 P2RY14 CLEC10A RBMXL2 CDH15 FGF23 CPEB1 FCN1 SLC6A19 CCR8 IKZF3 CLEC4D NOS1 CNR2 GPR174 CTXND1 SAG IDO2 ZNF177 GRM4 SLC22A16 FBN3 TEX15 ARPP21 FASLG TPSAB1 MYO3A CXCL5 DPF1 CXCR1 TESPA1 DNER AZU1 CCR2 CD200R1 DPP6 PAX6 RIC3 SDR42E2 RGS22 EFHC2 BPI NEXMIF TMEM72 NTRK3 GBP7 TLR10 CLEC12A PYHIN1 NLRC3 GDF5 MROH2A ZYG11A HCN1 MS4A1 GZMH GZMK LOC102724594 B3GAT2 TENM2 BMP10 JPH3 SYT16 SLC30A3 CCL4L2 CXorf58 GPR179 PANX2 FCRL2 GPR27 CLEC4E IGLL5 CTSW HSD3B1 RHOH TERT ACTN2 ANKRD7 SNX31 IL10 OTOG FCRL5 APOBEC3A TIGIT LAX1 GATA3 ICAM4 CD79A USP44 ENTHD1 LRRC7 ADRA1D LAIR2 CCDC141 BRINP2 CCDC39 HEPHL1 HCAR2 KLHDC7B NUGGC LY9 MYT1 FGF14 ESR1 HCAR3 NTRK1 RORB ZPLD1 PTGDR IDO1 RYR3 TNNI1 SLC18A2 P2RY8 CEACAM4 CH25H NCR1 GRM1 UTS2B FDX2 CCL19 CD1E CD1C MUC19 TRAT1 JPH4 SEZ6L EOMES L1TD1 PERM1 DSC1 CD40LG ECEL1 PTPRQ CFAP99 RLN2 ANXA10 GPR171 KCNK12 PRRG3 LILRB5 MEGF10 SIRPG FAM135B IRF4 PLCD4 ASIC4 P2RY13 ACKR5 CACNA1G FFAR2 P2RY10 CROCC2 EPHA6 SLC35F3 TPSB2 ACSBG1 RAB39B MROH7 BTLA HRH2 BMP5 CD27 CD28 ZNF831 IL2RB ADGRE1 C1QTNF8 NPIPA9 CCL22 CACNA1I TBX21 ASTN1 ITK SH2D1A FRRS1L BTN1A1 GCSAM CCN5 CLMP GLB1L3 GRIK4 CD3G KIF6 MORN3 POU2AF1 CYP19A1 CPA3 GFRA2 HDC ST8SIA5 APC2 TIFAB ZNF114 SIGLEC6 PLK5 NLRP2 SLFN12L SLAMF1 ARRDC5 MATN4 TTLL9 PAX5 CACNA1S CCR4 NRG2 ADGRE3 GBP5 TSPEAR FCRL3 IGSF22 NLGN1 ATP8A2 CR2 FCRL6 CD38 DNAH8 CCR7 ST8SIA1 ZAR1L IL2RA GPR18 GPC5 CD3E
